Paper: PMC11596697
Gene lists read by software from the paper's tables and supplementary files (Rummagene). Names were converted to human gene symbols, whatever the organism studied; row order is not kept.

Column: medi-103-e40608.nxml-Table_2-Characteristics
Genes (17): RFC4, MOV10, FBL, ZFP36, OGFOD1, DNAJA1, ZFP36L1, SYNCRIP, PFN1, HNRNPC, ELAVL1, SRSF3, HNRNPA2B1, PCBP2, GRB7, USP10, PABPC3

Column: medi-103-e40608.nxml-Table_3-Gene_symbol
Genes (13): PFN1, USP10, ELAVL1, FBL, GRB7, PABPC3, MOV10, DNAJA1, ZFP36, ZFP36L1, PCBP2, RFC4, SYNCRIP
